Paper: PMC10879953
Gene lists read by software from the paper's tables and supplementary files (Rummagene). Names were converted to human gene symbols, whatever the organism studied; row order is not kept.

Column: ol-27-04-14276.nxml-Table_II-Gene
Genes (9): ABCC4 ANXA8 BLVRA GC IDH2 PDIA3 PDXK PRKAR1A RAB1A
